Paper: PMC10721886
Gene lists read by software from the paper's tables and supplementary files (Rummagene). Names were converted to human gene symbols, whatever the organism studied; row order is not kept.

Column: 41467_2023_43873_MOESM9_ESM.xlsx-Supp_Data_6_In_silico_degron-Unnamed_1
Caption: regulating DNA repair, checkpoint, replication, and cell cycle pathways (Fig. 4g and Supplementary Data **6**)  Supplementary Data 6
Genes (255): MED1 SLX4 MKI67 SMARCAL1 SNAI1 DIP2A NBL1 CNOT7 NT5DC1 CASZ1 CHRM4 KIAA2012 EYA1 RP1L1 ZSCAN5C TSLIG3A STRA8 DLG2 EDA2R ANO7 TBC1D8 TOP6BL GARIN1A N4BP2 GAK ZNF653 CSF1R PTPN12 CUX1 DDX24 FOXN3 CDC42EP3 KATNIP FGD5 ITPKC TOGARAM1 PHLPP1 DCHS2 TRMT44 BLTP1 CPSF1 SHANK1 POLR1B BAALC WWC2 MAGEA9B CNOT12 CNTRL GON4L HDAC6 CASK ANAPC2 ANKFN1 TAF1B AXIN2 SH3D19 GCN1 MAP2K7 P3H3 NHSL3 MAGEA10 KRT3 RAP1GAP ZNF839 ATG2B ACAN XPC TMPRSS13 AMPD3 RIF1 LRP4 DOCK10 TDRD6 TTN SDC1 SPATA31H1 CYLD KLHDC9 UBQLN1 SPEN CAMSAP2 COL23A1 IQSEC3 RNASE10 FLT4 LALBA TEX13D CRY1 MAML1 UNC13A DLG1 TACC2 ALMS1 NHS CHD1 TRIP4 PARG ARHGEF2 BNC1 SGO2 MTSS1 RABL6 KIF21B ELF5 LCE1C MCM10 PCSK1 SHANK2 TEPSIN ADGRV1 NUP214 ATXN3L RIMBP3C ADCY1 GLI3 TOPBP1 SETBP1 CA9 RALGAPB CEP78 LOC100533997 DIP2C PCM1 CNST CNN2 ACE VPS39 ITPR1 ADNP FBXW2 NAF1 ZNF77 TG PHC3 PRRC2A SMOC2 LCE1A KIAA1755 KDM5D XPO1 OXSR1 FOXN2 FBXL4 SMOC1 F13B CNDP2 LSM14A MUC16 URB2 GDI1 TMEM208 NBEAL2 BORA LRWD1 FIG4 PGAP2 ZRANB3 RIMBP3B TRAF3IP2 DBN1 JPT2 ADGRB3 DMTF1 POLL GOLGA4 F8 OSGEP CDKN2AIP MOGS RAF1 TP53BP1 ULK4 PCDH7 ITGA3 LHX9 UNC13C UBQLN2 RIMBP3 TMEM52 SP1 AKAP12 PDE8B CNDP1 TLE7 EMX2 ZBTB24 LCE1B RP1 CHODL RBFOX2 ANKHD1 PUM1 ANKIB1 TRAK1 MYOD1 GRIA2 TLN2 OTUD4 ZP1 NHSL1 MYO5B QRICH2 LAYN NLRC5 NF1 GMPPA FRYL NEFM GAB4 PPFIBP2 TNP2 ABITRAM NFATC3 RPGR TTYH2 ZNF407 USH2A SPTBN2 MAP4 DIP2B MED23 EXOSC2 BLOC1S4 KCNH8 FAT4 NOC3L TTC9B LIN54 CHEK2 ATG2A RAPGEF6 G6PC3 DENND2A ERCC6L2 DHX16 MAGEA11 TLN1 PRR14L UTP6 ZNF311 PSMD5 MTSS2 CNGA4 CNOT2 NHSL2 PLEKHH2 DCC PRLR LRRC63 ARAP2 NIBAN1 BAHCC1 NRG3 RNF157 MAP4K4
